Paper: PMC9748486
Source: Rummagene, which extracts columns of genes from supplementary tables. Genes are given as human symbols even where the study used another organism, and not in the table's order.

Column: DataSheet_2.csv--pc
Caption: to select candidate survival-related PRLs, and p< 0.01 was set as the threshold ( **Supplementary Table S4**)  Univariate Cox proportional risk regression to filter PRLs that correlated with OS  Click here for additional data file
Genes (29): NLRP7, GSDME, NLRC4, PRKACA, PYCARD, CASP6, GPX4, CASP3, CASP1, TNF, NLRP3, CASP9, PLCG1, NLRP6, IL1B, ELANE, IL6, CASP4, NOD2, SCAF11, NOD1, PJVK, TIRAP, CASP8, CASP5, GSDMD, GSDMC, NLRP1, AIM2
